Source: Rummagene, which extracts columns of genes from supplementary tables. Genes are given as human symbols even where the study used another organism, and not in the table's order.

Genes (20): ABCB1, ABCB11, ABCB4, ABCC2, ABCC3, ABCC4, ABCC6, ABCG2, SLC15A1, SLC16A1, SLC19A3, SLC22A1, SLC22A7, SLC29A1, SLC47A1, SLC51A, SLC51B, SLCO1B1, SLCO1B3, SLCO2B1
Column: CPT-111-1142.nxml--Unnamed_0
Caption: were found in both tissues. Twenty of the 26 ABCs in jejunum overlapped with 2**3**  Protein levels of the major drug transporting ABC and SLC proteins in jejunum and liverMedian (min–max)TAP2 (ABCB3)TAP1 (ABCB2)ABCB1ABCG2ABCC3ABCC2ABCC4ABCC6ABCB11ABCB4SLC15A1SLC16A1SLC19A3SLC29A1SLC51ASLC51BSLCO2B1SLC22A1SLC22A7SLC47A1SLCO1B1SLCO1B3

Genes (35): CYB5A, CYP1A1, CYP1A2, CYP20A1, CYP27A1, CYP2A6, CYP2A7, CYP2B6, CYP2C18, CYP2C19, CYP2C8, CYP2C9, CYP2D6, CYP2E1, CYP2J2, CYP2S1, CYP2U1, CYP2W1, CYP39A1, CYP3A4, CYP3A5, CYP3A7, CYP4A11, CYP4A22, CYP4F11, CYP4F12, CYP4F2, CYP4F22, CYP4F3, CYP4V2, CYP51A1, CYP7A1, CYP7B1, CYP8B1, POR
Column: CPT-111-1142-s001.docx-1-Table_S2_Comparison_of_CYP_enzyme_and_auxiliary_proteins_levels_in_jejunal_and_liver_biopsies_from_the_37_donors_with_obesity_with_those_in_donors_without_obesity
Caption: 26 Protein abundances (fmol/µg protein) were calculated with the total protein approach. 27 See **Supplementary Methods**  Supplementary Material  Click here for additional data file

Genes (25): ADH1A, ADH1B, ADH1C, ADH4, ADH5, ADH6, ADH7, ALDH16A1, ALDH18A1, ALDH1A1, ALDH1A2, ALDH1A3, ALDH1B1, ALDH1L1, ALDH1L2, ALDH2, ALDH3A1, ALDH3A2, ALDH3B1, ALDH4A1, ALDH5A1, ALDH6A1, ALDH7A1, ALDH8A1, ALDH9A1
Column: CPT-111-1142-s001.docx-2-Table_S3_Comparison_of_ADH_and_ALDH_enzyme_levels_in_jejunal_and_liver_biopsies_from_the_37_donors_with_obesity_with_those_in_donors_without_obesity
Caption: 26 Protein abundances (fmol/µg protein) were calculated with the total protein approach. 27 See **Supplementary Methods**  Supplementary Material  Click here for additional data file

Genes (11): FMO1, FMO3, FMO4, FMO5, MAOA, MAOB, NAT1, NAT10, NAT14, NAT2, NAT8
Column: CPT-111-1142-s001.docx-3-Table_S4_Comparison_FMO_NAT_and_MAO_enzyme_levels_in_jejunal_and_liver_biopsies_from_the_37_donors_with_obesity_with_those_in_donors_without_obesity
Caption: 26 Protein abundances (fmol/µg protein) were calculated with the total protein approach. 27 See **Supplementary Methods**  Supplementary Material  Click here for additional data file

Genes (14): UGT1A1, UGT1A10, UGT1A3, UGT1A4, UGT1A6, UGT1A8, UGT2A1, UGT2A3, UGT2B10, UGT2B15, UGT2B17, UGT2B4, UGT2B7, UGT3A1
Column: CPT-111-1142-s001.docx-4-Table_S5_Comparison_of_UGT_enzyme_levels_in_jejunal_and_liver_biopsies_from_the_37_donors_with_obesity_with_those_in_donors_without_obesity
Caption: 26 Protein abundances (fmol/µg protein) were calculated with the total protein approach. 27 See **Supplementary Methods**  Supplementary Material  Click here for additional data file

Genes (17): GSTA1, GSTA2, GSTA3, GSTA4, GSTCD, GSTK1, GSTM1, GSTM2, GSTM3, GSTM4, GSTM5, GSTO1, GSTP1, GSTT1, GSTZ1, MGST1, MGST3
Column: CPT-111-1142-s001.docx-5-Table_S6_Comparison_of_GST_enzyme_levels_in_jejunal_and_liver_biopsies_from_the_37_donors_with_obesity_with_those_in_donors_without_obesity
Caption: 26 Protein abundances (fmol/µg protein) were calculated with the total protein approach. 27 See **Supplementary Methods**  Supplementary Material  Click here for additional data file

Genes (12): ALPI, CES1, CES2, CES3, SULT1A1, SULT1A2, SULT1B1, SULT1C2, SULT1E1, SULT2A1, SULT2B1, TXN
Column: CPT-111-1142-s001.docx-6-Table_S7_Comparison_of_CES_and_SULT_enzyme_levels_in_jejunal_and_liver_biopsies_from_the_37_donors_with_obesity_with_those_in_donors_without_obesity
Caption: 26 Protein abundances (fmol/µg protein) were calculated with the total protein approach. 27 See **Supplementary Methods**  Supplementary Material  Click here for additional data file

Genes (27): ABCA1, ABCA6, ABCA8, ABCB1, ABCB10, ABCB11, ABCB4, ABCB6, ABCB7, ABCB8, ABCC1, ABCC10, ABCC2, ABCC3, ABCC4, ABCC6, ABCD1, ABCD3, ABCD4, ABCE1, ABCF1, ABCF2, ABCF3, ABCG1, ABCG2, ABCG5, ABCG8
Column: CPT-111-1142-s001.docx-7-Table_S8_Comparison_of_ABC_transporter_levels_in_jejunal_and_liver_biopsies_from_the_37_donors_with_obesity_with_those_in_donors_without_obesity; CPT-111-1142-s001.docx-7-Table_S8_Comparison_of_ABC_transporter_levels_in_jejunal_and_liver_biopsies_from_the_37_donors_with_obesity_with_those_in_donors_without_obesity_1
Caption: 26 Protein abundances (fmol/µg protein) were calculated with the total protein approach. 27 See **Supplementary Methods**  Supplementary Material  Click here for additional data file

Genes (170): NHERF1, NHERF2, SLC11A2, SLC12A2, SLC12A4, SLC12A6, SLC12A7, SLC12A9, SLC13A2, SLC13A5, SLC15A1, SLC15A3, SLC15A4, SLC16A1, SLC16A10, SLC16A2, SLC16A3, SLC16A7, SLC17A3, SLC17A5, SLC18A3, SLC19A1, SLC19A3, SLC1A1, SLC1A4, SLC1A5, SLC20A2, SLC22A1, SLC22A3, SLC22A4, SLC22A7, SLC22A9, SLC23A1, SLC25A1, SLC25A10, SLC25A11, SLC25A12, SLC25A13, SLC25A15, SLC25A16, SLC25A17, SLC25A18, SLC25A19, SLC25A20, SLC25A21, SLC25A22, SLC25A23, SLC25A24, SLC25A25, SLC25A26, SLC25A3, SLC25A32, SLC25A33, SLC25A34, SLC25A35, SLC25A37, SLC25A4, SLC25A40, SLC25A42, SLC25A44, SLC25A46, SLC25A5, SLC25A6, SLC26A1, SLC26A2, SLC26A3, SLC26A6, SLC27A1, SLC27A2, SLC27A3, SLC27A4, SLC27A5, SLC28A1, SLC28A2, SLC29A1, SLC2A1, SLC2A12, SLC2A13, SLC2A2, SLC2A4, SLC2A5, SLC2A7, SLC2A9, SLC30A1, SLC30A10, SLC30A4, SLC30A5, SLC30A6, SLC30A7, SLC30A9, SLC31A1, SLC33A1, SLC34A2, SLC35A1, SLC35A2, SLC35A3, SLC35A4, SLC35B1, SLC35B2, SLC35B3, SLC35C1, SLC35D1, SLC35D2, SLC35E1, SLC35F2, SLC35F6, SLC35G1, SLC35H1, SLC36A1, SLC37A2, SLC37A4, SLC38A10, SLC38A3, SLC38A4, SLC38A5, SLC39A11, SLC39A14, SLC39A4, SLC39A5, SLC3A1, SLC3A2, SLC40A1, SLC41A3, SLC43A1, SLC43A2, SLC43A3, SLC44A1, SLC44A2, SLC44A4, SLC46A1, SLC47A1, SLC4A1, SLC4A1AP, SLC4A2, SLC4A4, SLC4A7, SLC51A, SLC51B, SLC52A1, SLC52A3, SLC5A1, SLC5A11, SLC5A12, SLC5A4, SLC5A6, SLC5A9, SLC67A1, SLC6A1, SLC6A12, SLC6A19, SLC6A20, SLC6A4, SLC6A6, SLC6A8, SLC7A1, SLC7A2, SLC7A5, SLC7A8, SLC8A1, SLC8B1, SLC9A1, SLC9A2, SLC9A3, SLC9A6, SLC9A9, SLC9B2, SLCO1B1, SLCO1B3, SLCO2A1, SLCO2B1
Column: CPT-111-1142-s001.docx-8-Table_S9_Comparison_of_SLC_transporter_levels_in_jejunal_and_liver_biopsies_from_the_37_donors_with_obesity_with_those_in_donors_without_obesity
Caption: 26 Protein abundances (fmol/µg protein) were calculated with the total protein approach. 27 See **Supplementary Methods**  Supplementary Material  Click here for additional data file

Genes (323): ABCA8, ABCB1, ABCB10, ABCB11, ABCB6, ABCB7, ABCB8, ABCC1, ABCC2, ABCC3, ABCC4, ABCC6, ABCD1, ABCD3, ABCD4, ABCE1, ABCF1, ABCF2, ABCF3, ABCG2, ABCG5, ABCG8, ADH1A, ADH1B, ADH1C, ADH4, ADH5, ADH6, AKAP9, ALDH1A1, ALDH1A2, ALDH1A3, ALDH1B1, ALDH2, ALDH3A1, ALDH3A2, ALDH3B1, ALDH4A1, ALDH5A1, ALDH6A1, ALDH7A1, ALDH9A1, ANP32A, APOA2, ARID1A, ARID1B, ARSA, ATP7A, ATP7B, BAG1, BAZ1B, BCL11B, BCL3, BDH2, CALR, CARM1, CAT, CAV1, CBR1, CBR3, CDK7, CDK9, CEBPZ, CES1, CES2, CFL1, CHST5, COL18A1, COMT, COPS2, COPS5, CREBBP, CROT, CRYZ, CTBP1, CTBP2, CYB5A, CYB5R1, CYB5R3, CYP1A1, CYP20A1, CYP27A1, CYP2C18, CYP2C19, CYP2C9, CYP2D6, CYP2J2, CYP2S1, CYP2U1, CYP2W1, CYP3A4, CYP3A5, CYP4F11, CYP4F12, CYP4F2, CYP4F3, CYP4V2, CYP51A1, CYP7B1, DAP3, DAXX, DDO, DDX17, DDX20, DDX5, DDX54, DHRS1, DHRS13, DHRS3, DHRS4, DHRS7, DHRS7B, DHRSX, DHX9, DPEP1, DPYD, EDF1, EP300, EPHX1, EPHX2, ESRRA, EXOC6, FAF1, FHL2, FLII, FMO1, FMO4, FMO5, G6PD, GCLC, GCLM, GET3, GPX1, GPX2, GPX3, GPX4, GSN, GSR, GSS, GSTA1, GSTA2, GSTA4, GSTK1, GSTM1, GSTM2, GSTM3, GSTM4, GSTO1, GSTP1, GSTT1, GSTZ1, HAGH, HDAC1, HDAC2, HIF1AN, HMGB1, HMGB2, HMOX1, HMOX2, HNF4A, HNF4G, HNMT, HSD17B11, IGF2R, MAOA, MAOB, MCRS1, MED12, METAP1, MGMT, MGST1, MGST3, MPO, MTA1, MTA2, NAT1, NCOA2, NCOA5, NCOA6, NCOA7, NCOR1, NCOR2, NEDD4, NFKB1, NFKB2, NFKBIA, NFKBIB, NNMT, NONO, NOS3, NQO1, NR2C2, NR2F6, NR3C1, NRBP1, ORM1, ORM2, PA2G4, PARK7, PARP1, PDE3A, PELP1, PGRMC1, PGRMC2, PHB2, PIAS1, PIN1, PLG, PON1, PON2, POR, PRKAB2, PRMT1, PRPF6, PSMC3, PSMC4, PSMC5, PSME3, PTEN, PTGIS, PTK2B, PTMA, PTMS, PUS1, RACK1, RALBP1, RAN, RANBP9, RB1, RBM14, RBM39, RNF14, RPL7, RPL7A, RXRA, RXRB, SAFB, SAFB2, SART3, SERPINA7, SF3A1, SFPQ, SIN3A, SLC13A2, SLC15A1, SLC16A1, SLC19A1, SLC27A1, SLC28A1, SLC28A2, SLC2A5, SLC51A, SLC51B, SLC5A6, SLC67A1, SLC6A6, SLC7A5, SLC7A8, SLCO2A1, SMAD3, SNW1, SOD1, SOD2, SOD3, SPEN, SPG7, SQSTM1, SRA1, STAT3, SUB1, SULT1A1, SULT1A2, SULT1B1, SULT1C2, SULT1E1, SULT2A1, SULT2B1, SUMO1, SUPT6H, SVIL, TAF10, TAP1, TAP2, TBXAS1, TCF20, TLE5, TMEM63A, TMF1, TNIP1, TOMM40L, TPMT, TRIM24, TRIM28, TRIP10, TRIP11, TRIP12, TRIP4, TRIP6, TRRAP, TSC2, TSG101, TSPO, TTR, TXNRD2, UBE2L3, UBE3A, UGT1A1, UGT1A10, UGT1A3, UGT1A4, UGT1A6, UGT2A1, UGT2B17, UGT2B7, UGT8, UNC45A, UNC93B1, VDR, WDR77, XDH, XRCC5, YWHAH, ZMIZ1
Column: CPT-111-1142-s002.xlsx-ClinParam_vs_JejunuProteinCorr-Protein_levels_and_clinical_parameters_from_37_donors_with_obesity
Caption: female (n = 25), and 35% of donors (n = 13) had T2D (Table **S1**)  Data  Click here for additional data file

Genes (329): ABCA1, ABCA6, ABCA8, ABCB1, ABCB10, ABCB11, ABCB4, ABCB6, ABCB7, ABCB8, ABCC2, ABCC3, ABCD1, ABCD3, ABCD4, ABCE1, ABCF1, ABCF2, ABCF3, ABCG5, ABCG8, ADH1A, ADH1B, ADH1C, ADH4, ADH5, ADH6, ADHFE1, AKAP9, ALDH1A1, ALDH1A2, ALDH1A3, ALDH1B1, ALDH2, ALDH3A1, ALDH3A2, ALDH3B1, ALDH4A1, ALDH5A1, ALDH6A1, ALDH7A1, ALDH8A1, ALDH9A1, ANP32A, AOX1, APOA2, AR, ARID1A, ARNT, ARSA, ARVCF, ATP7B, BAG1, BAZ1B, BDH2, C1D, CALR, CARM1, CAT, CAV1, CBR1, CBR3, CDA, CDK7, CDK9, CEBPA, CEBPB, CEBPZ, CES1, CES2, CFL1, CHST13, COL18A1, COMT, COPS2, COPS5, CREBBP, CROT, CRP, CRYZ, CTBP1, CTBP2, CYB5A, CYB5R1, CYB5R2, CYB5R3, CYP1A1, CYP1A2, CYP20A1, CYP27A1, CYP2A6, CYP2B6, CYP2C18, CYP2C19, CYP2C8, CYP2C9, CYP2D6, CYP2E1, CYP2J2, CYP2S1, CYP2U1, CYP39A1, CYP3A4, CYP3A5, CYP3A7, CYP4A11, CYP4A22, CYP4F11, CYP4F12, CYP4F2, CYP4F3, CYP4V2, CYP51A1, CYP7B1, CYP8B1, DAP3, DDO, DDX17, DDX5, DDX54, DHRS1, DHRS13, DHRS2, DHRS3, DHRS4, DHRS7, DHRS7B, DHRSX, DHX9, DPYD, EDF1, EP300, EPHX1, EPHX2, EXOC6, FAF1, FCER1G, FHL2, FLII, FMO1, FMO3, FMO4, FMO5, G6PD, GCLC, GCLM, GET3, GPX1, GPX2, GPX3, GPX4, GSN, GSR, GSS, GSTA1, GSTA2, GSTA3, GSTA4, GSTK1, GSTM1, GSTM2, GSTM3, GSTM4, GSTM5, GSTO1, GSTP1, GSTT1, GSTZ1, HAGH, HDAC1, HDAC2, HMGB1, HMGB2, HMGCR, HMOX1, HMOX2, HNF4A, HNMT, HSD11B1, HSD17B11, HSD17B14, IGF2R, MAOA, MAOB, MAT1A, METAP1, MGMT, MGST1, MGST3, MPO, MTA1, MTA2, NAT1, NAT2, NCOA2, NCOA5, NCOR1, NEDD4, NFKB1, NFKB2, NFKBIB, NHLRC1, NNMT, NONO, NOS3, NR2F2, NR2F6, NR3C1, NRBP1, NRBP2, ORM1, ORM2, PA2G4, PARK7, PARP1, PDE3B, PELP1, PGRMC1, PGRMC2, PHB2, PIN1, PLG, PON1, PON2, PON3, POR, PRKAB2, PRMT1, PROX1, PRPF6, PSMC3, PSMC4, PSMC5, PSME3, PTEN, PTGIS, PTK2B, PTMA, PTMS, PUS1, RACK1, RALBP1, RAN, RBM14, RBM39, RNF14, RPL7, RPL7A, RXRA, SAFB, SAFB2, SART3, SERPINA7, SF3A1, SFPQ, SIN3A, SLC16A1, SLC22A1, SLC22A3, SLC22A7, SLC22A9, SLC27A1, SLC29A1, SLC47A1, SLC5A6, SLC67A1, SLCO1B1, SLCO1B3, SLCO2B1, SMAD3, SNW1, SOD1, SOD2, SOD3, SPEN, SPG7, SQSTM1, SRA1, SRD5A2, STAT3, SUB1, SULT1A1, SULT1A2, SULT1B1, SULT1E1, SULT2A1, SUMO1, SUPT6H, SVIL, TAF10, TAP1, TAP2, TBXAS1, TMEM63A, TNIP1, TOMM40L, TPMT, TRIM28, TRIP10, TRIP11, TRIP12, TRIP4, TRIP6, TRRAP, TSC2, TSG101, TSPO, TTR, TXNRD2, UBE2L3, UBE3A, UGT1A1, UGT1A3, UGT1A4, UGT1A6, UGT1A9, UGT2B10, UGT2B15, UGT2B17, UGT2B4, UGT2B7, UNC45A, UNC93B1, UROC1, WDR77, XDH, XRCC5, YWHAH, ZMIZ1
Column: CPT-111-1142-s002.xlsx-ClinParam_vs_LiverADMEProtCorr-Protein_levels_and_clinical_parameters_from_37_donors_with_obesity
Caption: female (n = 25), and 35% of donors (n = 13) had T2D (Table **S1**)  Data  Click here for additional data file

Genes (328): ABCA1, ABCA6, ABCA8, ABCB1, ABCB10, ABCB11, ABCB4, ABCB6, ABCB7, ABCB8, ABCC2, ABCC3, ABCD1, ABCD3, ABCD4, ABCE1, ABCF1, ABCF2, ABCF3, ABCG5, ABCG8, ADH1A, ADH1B, ADH1C, ADH4, ADH5, ADH6, ADHFE1, AKAP9, ALDH1A1, ALDH1A2, ALDH1A3, ALDH1B1, ALDH2, ALDH3A1, ALDH3A2, ALDH3B1, ALDH4A1, ALDH5A1, ALDH6A1, ALDH7A1, ALDH8A1, ALDH9A1, ANP32A, AOX1, APOA2, AR, ARID1A, ARNT, ARSA, ARVCF, ATP7B, BAG1, BAZ1B, BDH2, C1D, CALR, CARM1, CAT, CAV1, CBR1, CBR3, CDA, CDK7, CDK9, CEBPA, CEBPB, CEBPZ, CES1, CES2, CFL1, CHST13, COL18A1, COMT, COPS2, COPS5, CREBBP, CROT, CRP, CRYZ, CTBP1, CTBP2, CYB5A, CYB5R1, CYB5R2, CYB5R3, CYP1A1, CYP1A2, CYP20A1, CYP27A1, CYP2A6, CYP2B6, CYP2C18, CYP2C19, CYP2C8, CYP2C9, CYP2D6, CYP2E1, CYP2J2, CYP2S1, CYP2U1, CYP39A1, CYP3A4, CYP3A5, CYP3A7, CYP4A11, CYP4A22, CYP4F11, CYP4F12, CYP4F2, CYP4F3, CYP4V2, CYP51A1, CYP7B1, CYP8B1, DAP3, DDO, DDX17, DDX5, DDX54, DHRS1, DHRS13, DHRS2, DHRS3, DHRS4, DHRS7, DHRS7B, DHRSX, DHX9, DPYD, EDF1, EP300, EPHX1, EPHX2, EXOC6, FAF1, FCER1G, FHL2, FLII, FMO1, FMO3, FMO4, FMO5, G6PD, GCLC, GCLM, GET3, GPX1, GPX2, GPX3, GPX4, GSN, GSR, GSS, GSTA1, GSTA2, GSTA3, GSTA4, GSTK1, GSTM1, GSTM2, GSTM3, GSTM4, GSTM5, GSTO1, GSTP1, GSTT1, GSTZ1, HAGH, HDAC1, HDAC2, HMGB1, HMGB2, HMGCR, HMOX1, HMOX2, HNF4A, HNMT, HSD11B1, HSD17B11, HSD17B14, IGF2R, MAOA, MAOB, MAT1A, METAP1, MGMT, MGST1, MGST3, MPO, MTA1, MTA2, NAT1, NAT2, NCOA2, NCOA5, NCOR1, NEDD4, NFKB1, NFKB2, NFKBIB, NHLRC1, NNMT, NONO, NOS3, NR2F2, NR2F6, NR3C1, NRBP1, NRBP2, ORM1, ORM2, PA2G4, PARK7, PARP1, PDE3B, PELP1, PGRMC1, PGRMC2, PHB2, PIN1, PLG, PON1, PON2, PON3, POR, PRKAB2, PRMT1, PROX1, PRPF6, PSMC3, PSMC4, PSMC5, PSME3, PTEN, PTGIS, PTK2B, PTMA, PTMS, PUS1, RACK1, RALBP1, RAN, RBM14, RBM39, RNF14, RPL7, RPL7A, RXRA, SAFB, SAFB2, SART3, SERPINA7, SF3A1, SFPQ, SIN3A, SLC16A1, SLC22A1, SLC22A3, SLC22A7, SLC22A9, SLC27A1, SLC29A1, SLC47A1, SLC5A6, SLC67A1, SLCO1B1, SLCO1B3, SLCO2B1, SNW1, SOD1, SOD2, SOD3, SPEN, SPG7, SQSTM1, SRA1, SRD5A2, STAT3, SUB1, SULT1A1, SULT1A2, SULT1B1, SULT1E1, SULT2A1, SUMO1, SUPT6H, SVIL, TAF10, TAP1, TAP2, TBXAS1, TMEM63A, TNIP1, TOMM40L, TPMT, TRIM28, TRIP10, TRIP11, TRIP12, TRIP4, TRIP6, TRRAP, TSC2, TSG101, TSPO, TTR, TXNRD2, UBE2L3, UBE3A, UGT1A1, UGT1A3, UGT1A4, UGT1A6, UGT1A9, UGT2B10, UGT2B15, UGT2B17, UGT2B4, UGT2B7, UNC45A, UNC93B1, UROC1, WDR77, XDH, XRCC5, YWHAH, ZMIZ1
Column: CPT-111-1142-s002.xlsx-ClinParam_vs_LiverADMEProtCorr-Unnamed_8
Caption: female (n = 25), and 35% of donors (n = 13) had T2D (Table **S1**)  Data  Click here for additional data file

Genes (269): ABCA8, ABCB1, ABCB10, ABCB11, ABCB6, ABCB7, ABCB8, ABCC2, ABCC3, ABCD1, ABCD3, ABCD4, ABCE1, ABCF1, ABCF2, ABCF3, ABCG5, ABCG8, ADH1A, ADH1B, ADH1C, ADH4, ADH5, ADH6, AKAP9, ALDH1A1, ALDH1A2, ALDH1A3, ALDH1B1, ALDH2, ALDH3A1, ALDH3A2, ALDH3B1, ALDH4A1, ALDH5A1, ALDH6A1, ALDH7A1, ALDH9A1, ANP32A, APOA2, ARID1A, ARSA, ATP7B, BAG1, BAZ1B, BDH2, CALR, CARM1, CAT, CAV1, CBR1, CBR3, CDK7, CDK9, CEBPZ, CES1, CES2, CFL1, COL18A1, COMT, COPS2, COPS5, CROT, CRYZ, CTBP1, CTBP2, CYB5A, CYB5R1, CYB5R3, CYP1A1, CYP20A1, CYP27A1, CYP2C18, CYP2C19, CYP2C9, CYP2D6, CYP2J2, CYP2S1, CYP2U1, CYP3A4, CYP3A5, CYP4F11, CYP4F12, CYP4F2, CYP4F3, CYP4V2, CYP51A1, CYP7B1, DAP3, DDO, DDX17, DDX5, DDX54, DHRS1, DHRS13, DHRS3, DHRS4, DHRS7, DHRS7B, DHRSX, DHX9, DPYD, EDF1, EP300, EPHX1, EPHX2, EXOC6, FAF1, FHL2, FLII, FMO1, FMO4, FMO5, G6PD, GCLC, GCLM, GET3, GPX1, GPX2, GPX3, GPX4, GSN, GSR, GSS, GSTA1, GSTA2, GSTA4, GSTK1, GSTM1, GSTM2, GSTM3, GSTM4, GSTO1, GSTP1, GSTT1, GSTZ1, HAGH, HDAC1, HDAC2, HMGB1, HMGB2, HMOX1, HMOX2, HNF4A, HNMT, HSD17B11, IGF2R, MAOA, MAOB, METAP1, MGMT, MGST1, MGST3, MPO, MTA1, MTA2, NAT1, NCOA2, NCOA5, NCOR1, NEDD4, NFKB1, NFKB2, NNMT, NONO, NOS3, NR2F6, NR3C1, NRBP1, ORM1, ORM2, PA2G4, PARK7, PARP1, PELP1, PGRMC1, PGRMC2, PHB2, PIN1, PLG, PON1, PON2, POR, PRKAB2, PRMT1, PRPF6, PSMC3, PSMC4, PSMC5, PSME3, PTEN, PTGIS, PTK2B, PTMA, PTMS, PUS1, RACK1, RAN, RBM14, RBM39, RNF14, RPL7, RPL7A, RXRA, SAFB, SAFB2, SART3, SERPINA7, SF3A1, SFPQ, SIN3A, SLC16A1, SLC27A1, SLC5A6, SLC67A1, SMAD3, SNW1, SOD1, SOD2, SOD3, SPEN, SPG7, SQSTM1, SRA1, STAT3, SUB1, SULT1A1, SULT1A2, SULT1B1, SULT1E1, SULT2A1, SUMO1, SUPT6H, SVIL, TAF10, TAP1, TAP2, TBXAS1, TMEM63A, TNIP1, TOMM40L, TPMT, TRIM28, TRIP10, TRIP11, TRIP12, TRIP4, TRIP6, TRRAP, TSC2, TSG101, TSPO, TTR, TXNRD2, UBE2L3, UBE3A, UGT1A1, UGT1A3, UGT1A4, UGT1A6, UGT2B17, UGT2B7, UNC45A, UNC93B1, WDR77, XDH, XRCC5, YWHAH, ZMIZ1
Column: CPT-111-1142-s002.xlsx-Jejunum_vs_LiverADMEProtCorr-Protein_levels_in_liver_and_jejunum_from_37_donors_with_obesity
Caption: female (n = 25), and 35% of donors (n = 13) had T2D (Table **S1**)  Data  Click here for additional data file

Paper: PMC9310776
